Paper: PMC12796640
Gene lists read by software from the paper's tables and supplementary files (Rummagene). Names were converted to human gene symbols, whatever the organism studied; row order is not kept.

Column: oeaf161.nxml-Table_1-Gene
Genes (38): ACTC1, ACTN2, CACNA1C, DES, DMD, DSG2, DSP, FLNC, FXN, GLA, JPH2, LAMP2, LMNA, LZTR1, MIB1, MRAS, MYBPC3, MYH7, MYLK3, PKP2, PLN, PRDM16, PRKAG2, PRNP, RAF1, RBM20, RTTN, SCN5A, SLC22A5, SPEG, TAFAZZIN, TBX20, TMEM43, TNNI3, TNNT2, TPM1, TTL, TTN
